Paper: PMC12517209
Source: Rummagene, which extracts columns of genes from supplementary tables. Genes are given as human symbols even where the study used another organism, and not in the table's order.

Column: AO-64-43788.nxml-Table_2-Gene
Genes (22): BCL2L14 CCDC124 COA7 COL17A1 CTDSPL DCAF12L2 DEK DOCK11 FOXO1 GOLGA6L2 GRHPR LDLR MIEF2 NEURL1B OTUB1 PGBD4 PPP4R2 RBPJ RNF223 TSC22D3 ZNF800 ZNF853

Column: AO-64-43788.nxml-Table_3-Gene
Genes (6): ABCA1 ABCG1 CYP27A1 HMGCR SQLE SREBF2

Column: AO-64-43788-s1.pdf-4-Gene
Genes (7): AR KLK3 NCOA1 NCOA2 NCOA3 NCOR1 NCOR2
